Paper: PMC3581729
Gene lists read by software from the paper's tables and supplementary files (Rummagene). Names were converted to human gene symbols, whatever the organism studied; row order is not kept.

Column: v1.xml-Table_1-Gene
Genes (7): TPRN, GCH1, USH1G, GNAS, GPSM2, GJB2, SLC25A51
